Paper: PMC11316547
Source: Rummagene, which extracts columns of genes from supplementary tables. Genes are given as human symbols even where the study used another organism, and not in the table's order.

Column: mgen-10-01263-s002.xlsx-EggNOG_annotations-Preferred_name
Genes (397): XPO1, RSPH1, AQR, RPS7, RPL14, EIF4A2, STX1A, ZDHHC12, CRK, OSCP1, RAB26, CTSF, PRPF38A, ISY1, DYNC2H1, BTBD17, GBP6, ARCN1, RAB22A, RAB13, PLRG1, RAB2A, NTMT1, GINS1, RAB32, ATP10B, PMM1, COMMD4, TSSK6, EED, RAB3D, ABCB8, PPP2CB, PIN1, DDX11, CAPSL, TRIM24, RPL18, RAB28, PPP3CA, VPS35, ETF1, HFM1, GCLC, PWP2, EXOSC10, NFYA, MTM1, GOT1, HIPK3, DPCD, PRKAA1, TPI1, CDC20, UBL5, ATP8A1, ZDHHC2, DCTD, PIK3CA, TGS1, ITPR1, UBA2, CAMK2B, CBX1, RPS3A, TDRD9, POLE4, GANC, PI4KB, TULP1, WIPI2, RSPH4A, KATNA1, KCTD21, RPL30, HACE1, ZDHHC18, NMD3, RAB35, TBC1D26, CCNB2, NEK5, RPL36A, PDE6D, RNF157, UBC, TTLL8, RAB3B, VPS29, SNRPB, BYSL, SLC35F6, PDIA6, RPL13A, TRIM35, PLBD1, MVD, RPL23A, AURKB, RDH13, NSUN2, ECE2, POLR3B, DNTTIP2, EIF2AK2, PPP1CC, MLEC, TRANK1, CPSF2, TBC1D13, DUSP3, PDPK1, ISYNA1, SNRPE, ARL3, NLE1, ATP6V1D, EIF2S2, ANXA7, TFDP2, ICMT, CFAP20, RPL35, CDH1, MTMR7, RNF185, KPNA6, IFT46, HPGDS, SPO11, EZH1, USP47, OSBP, SMARCB1, ARL2, PPP5C, CNOT3, CTDSPL2, NTHL1, IFT20, ACTG1, UTP11, RALA, ODAD3, RPF2, TPT1, PRKAR1A, TXN2, EIF2B1, CSNK1E, RAB8A, SUMO2, LONP1, SAMHD1, RAB39B, CTDSPL, ZNF593, AGFG1, MAN2B1, BRD3, AP1M2, C15orf40, PUS3, CAMK1, YEATS4, ZDHHC14, RRAGB, CACTIN, MARK3, RAB10, POLE, STK4, DYRK4, PCMT1, RAB21, MARK1, WRAP73, NIFK, TRMT112, NXN, B9D1, TTLL4, VPS26B, RAB14, PAFAH1B1, CCNA2, UBA7, UBE3A, USP14, KCNAB2, TXNL4A, NPEPPS, RPL8, UBA6, ZC2HC1A, LSM6, NCOA7, RPS13, TIMM50, RPL36, CILK1, DDX31, TRAF3IP2, FCF1, SSB, SPAG6, MSI1, SLA, NSMAF, TSR3, RAD51, MZT1, ANAPC11, CPSF3, RAB1A, VPS4A, CEP43, DUSP12, TXNRD1, GABARAPL1, PPP1R11, UBE2V2, TSEN34, DNAH10, STK38, NUAK1, RAB4B, EMG1, USP39, SOX9, COPB2, ABCB1, ZMPSTE24, EIF2AK4, PPIL6, POLR2L, LIPA, PTPN22, ENKD1, TLK2, ATP13A3, RPL31, RAB19, SKIC2, PRIM1, DNAJB9, XAB2, CSTA, CPNE3, ZRANB2, NAA30, CEP20, TRMO, RPL29, SRSF1, PPP2CA, RPS4X, FEN1, ARF4, TOP3B, BBS4, RFK, SPAST, NEK4, LTA4H, SLC25A16, RAB43, PEX10, RPL13, IMP3, GRHPR, CEP41, REEP5, PRIM2, RPL27, CTSC, NEK8, BMP2K, CTSA, TIGAR, WARS1, WDR33, RAB18, KIF23, RAN, EIF4E, TSR1, MRE11, SMAP1, SMC4, PPIE, EPS15L1, MARCHF10, SNF8, CNOT7, AATF, UBE2K, LARP1B, SF3A1, SEC63, ZDHHC7, ATE1, PLK1, CBR3, SRRM2, PSMA5, MELK, RPL11, CETN2, GNL3, MEMO1, POLA1, RPL10, KIF6, ATG4A, WDR45B, IFT88, PPM1G, DNALI1, ANP32A, IDE, ABHD17B, CNOT4, CPNE2, MDP1, ITPA, PACRGL, RCL1, SEC11A, ACP3, ABCC12, RAB29, YTHDF2, LSM8, PTPN18, NSF, ATP8B1, ANXA11, DNM2, CHEK2, TTL, TBC1D22B, TAF11, CNOT8, ARL5A, TRMT61A, HSF4, KIF5C, FNTB, CDK1, SF3B5, URM1, HDAC3, ABCE1, DAZAP1, ATP8B2, MCM5, AGBL4, DERL2, MTMR2, RPL19, RAB30, LIPF, DPY30, PSMD14, PPM1L, C9orf85, BTF3, HSBP1, MAP2K6, GRTP1, WIPI1, SGPL1, PTPDC1, SPEF1, UCKL1, SCN4A, RTEL1, CDKL5, NAT10, ULK1, USP4, POLD1, CDK11B, MAGEH1, PPP4C, RPL9, NIP7, KAT8, ACP4, KRI1, RAB2B, SETMAR, BRF1, IFT52, ANXA13, WDR49
